Gene lists read by software from the paper's tables and supplementary files (Rummagene). Names were converted to human gene symbols, whatever the organism studied; row order is not kept.

Genes (12): METTL14 ZC3H13 GATA3 SOX9 FTO RBM15 METTL3 WTAP MMP13 ALKBH5 COL2A1 MMP3
Column: mmc1.docx-0-Genes
Caption: Multimedia component 1

Paper: PMC9923043
